Paper: PMC3249560
Source: Rummagene, which extracts columns of genes from supplementary tables. Genes are given as human symbols even where the study used another organism, and not in the table's order.

Column: 11033_2011_Article_829.nxml--Family_ID
Caption: second-degree relatives with breast or ovarian cancer. These families’ characteristics are presented in Table **1**  Families’ characteristics of our cohortF1F2F3F4F5F7F8F9F10F11F12F13F14F15F16F17
Genes (9): F10, F11, F12, F2, F3, F5, F7, F8, F9
